Gene lists read by software from the paper's tables and supplementary files (Rummagene). Names were converted to human gene symbols, whatever the organism studied; row order is not kept.

Genes (10): GCLM, FTH1, APOE, SOD2, GPX1, PRDX5, JUN, HMOX1, ABCG2, TP53
Column: main.nxml-Table_5-Gene_Name

Genes (6): PRDX5, GPX1, SOD2, TP53, FTH1, GCLM
Column: main.nxml-Table_6-Gene_Name; main.nxml-Table_7-Gene_Name

Paper: PMC10792188
